Paper: PMC9521048
Gene lists read by software from the paper's tables and supplementary files (Rummagene). Names were converted to human gene symbols, whatever the organism studied; row order is not kept.

Column: Table_2.DOCX-0-Gene_symbol
Caption: was utilized as DE circRNAs quantification and internal control. Primer sequences are displayed in **Supplementary Table S2**  Click here for additional data file
Genes (6): MTMR9, RAB11A, ITSN2, DNAJB6, CDC42, BCL2L13

Column: fvets-09-1005899.nxml--Unnamed_1
Caption: logarithmic transformed SRPBM (spliced reads per billion mapping) values for each sample separately (Figure **2**)  The top 10 most down-regulated circRNAs in the avian pathogenic E. coli infected HD11 cells compared with the wild type HD11 cellsINCENPCLOCKDARSEFL1SESTD1PTPN12BRAFMGAT5BENSGALG00000037723ZBTB10
Genes (9): CLOCK, EFL1, BRAF, SESTD1, INCENP, DARS1, PTPN12, ZBTB10, MGAT5B

Column: Table_6.XLSX-Sheet1-Unnamed_2
Caption: data. A total of 182 interactions between 18 circRNAs and 20 miRNAs were identified (**Supplementary Table S6**)  Click here for additional data file
Genes (119): CERCAM, PLA2G6, PPFIBP1, GNB5, OAZ2, FHL3, PDGFRB, TRPM2, MYPN, PRR11, FKBP10, HPCAL1, DHCR7, ATP11B, CD47, ETV6, POU3F3, SLC24A4, NDUFB2, SMTN, PIGU, IQGAP2, LBH, UNC119B, F2RL2, KLF12, SDC1, IGFBP2, EPS8, HRH3, ATAD2B, BRD2, ANTXR1, TOP2A, CDK18, APCDD1, ST3GAL3, GAS2L1, HLCS, MYO5C, DCLK2, FZD3, NEO1, ACAA2, RAPH1, LHFPL2, TBL1XR1, CENPO, TNC, B4GALT2, SCARF2, ADAM33, TPM2, WDR3, CHST3, CBY1, PEMT, PLEKHG5, PCDH19, MSANTD3, ORMDL3, ANO5, MTCL2, P3H4, LCOR, ZFYVE19, AAGAB, TOLLIP, FSTL1, CRKL, CLIP2, QKI, FRYL, MYH9, S1PR2, TNFSF10, IRX5, NUP50, YWHAB, HOXB3, LASP1, LDLRAP1, RGS3, TMEM37, SEC14L5, BCL2L13, PRRX2, CAMK2A, STXBP4, GCSH, ST3GAL4, GID4, ENKD1, DHRS3, MAP1LC3B, QSOX2, HM13, PCYOX1, RASGEF1A, PAK1, LARP1, CLOCK, CERS5, MDFIC, NRP2, CACNA1C, MAP2K6, EPB41L4A, HECW2, TANC2, RASSF8, NOTUM, KNSTRN, SNTB1, SSBP3, PXDN, WBP1L, ZHX1, IL31RA
